Gene lists read by software from the paper's tables and supplementary files (Rummagene). Names were converted to human gene symbols, whatever the organism studied; row order is not kept.

Genes (2083): HYAL2, CPED1, SUSD4, HSDL1, MLIP, LINGO2, LBR, EPOR, CDT1, ELFN1, PRAF2, CADM3, PLA2G2E, SLITRK2, APLP2, RASSF9, CNTNAP3, RNF183, USB1, GCK, DIRAS2, IL1RAPL1, SERINC2, KLK5, ADGRF1, ECE1, FGFBP2, WDR72, SPX, MTSS1, FAM89B, SLC25A15, KCNS3, TECTA, DIO2, IL12A, CHD9NB, KRT27, APLNR, CNTN5, GPR63, RGS9, BASP1, SCN1B, CCDC87, INF2, MLPH, ANXA1, FEZ1, PLSCR4, RTEL1, PI3, GPER1, RUNX1T1, EBF4, CHRNB4, CCDC80, CDH15, IRAK1, FOXRED2, SLC67A1, CASQ2, RIPPLY3, PI15, C9orf43, PRDM11, RORB, CD151, CD300LG, KCTD8, SFRP5, PRMT8, IFFO2, PRSS2, KLK1, SDK2, COL15A1, ABCA4, KLK11, ELOVL7, SPAG5, TNS1, DLX4, CBLN1, SYP, DLG4, PCDHB16, SCRG1, DPY19L1, SHC3, TSNAXIP1, COMP, PPP1R13L, KLK4, DGKI, TNN, CELF5, SYTL1, SFXN3, ADIG, CMTM1, TTLL9, SLC6A15, FAM3B, LRCOL1, SRRM3, SLC16A9, SYNPO, GAS1, PTP4A3, ZMAT3, WASF3, PTCH1, TCEAL2, B3GNT8, B3GALT2, MLLT1, SREBF1, SLC9A2, F5, PLEKHH1, HPN, USP2, TMEM130, ARC, FCGBP, LCN12, SLC25A33, MT1H, C7, CLEC4M, PDE4B, CDHR3, ILDR2, RFX4, GSTM5, ALDH1L2, BMP8A, SLC39A14, LDLRAD3, C10orf67, RXFP4, ANKS1B, MYLK4, CTH, SCTR, RNF17, TSLP, AKR1E2, ISM1, IL6R, CFAP47, PRKN, SYNE1, ALOX15B, HS6ST3, SCGB2A1, FGFR2, CXorf58, LANCL3, SLC6A4, CNFN, C20orf203, PLAC9, PLEKHG2, HDAC4, HIP1, KCNJ5, ELFN2, ACACB, ZNF710, TGFB1, ST20-MTHFS, SERPINA1, ULBP2, TRIM47, SLC28A2, TTC39B, TMSB15A, NUP62CL, LCN6, AQP6, SLC25A48, ARHGAP24, NMNAT3, SPATA9, ZDHHC14, EFNB1, HOATZ, PRDM8, TSSK6, PRSS1, CXCL17, TGFBR3, AGTR1, TRPC4, SPSB1, ROR1, CYP46A1, CAPN6, SFTPC, FBLN1, TAFA5, CYP21A2, TMEM171, ABHD1, CYP7B1, KIZ, LIPH, SERGEF, MAB21L3, SLC26A7, NID1, NDRG1, GRIK4, KLK3, ALK, THRSP, SHISAL1, CDH22, SGCD, GALNTL6, IGSF5, CCSER1, DNAJB4, PCDHGC5, GRIP2, SERPIND1, AMBP, ROPN1B, MLLT3, ARHGAP23, DPP6, DUSP5, MTERF4, CSPG5, RINL, GLI3, HBB, SLC29A4, MFAP2, CFAP221, C1QTNF12, AMD1, TTN, CCL13, NT5E, CCN3, PLD3, PABPC1L, KLF15, DEUP1, TPD52L1, C16orf46, ARHGAP36, PPP1R1B, SPRED3, F10, LRFN5, PHYHIP, CFAP210, RAB34, HSD17B3, CDSN, LRIT2, PLXNA4, DNASE1L2, PCDH17, WNT3, KCNK2, CD8B2, DDX25, B3GALT5, FAM133A, S100A5, IQSEC3, ZFP92, STRADB, BCL2L10, SLC19A2, FBXO24, TSPAN8, DRAXIN, OXGR1, APBA1, KCTD16, LRATD1, STX1B, GRIN3B, TBC1D2, QPCT, DPY19L2, ENTPD1, TC2N, GBX2, TGM1, PRDM16, MGAT3, PNMT, GSDMB, SYT16, ARSJ, MUC21, CDKN2A, APOBEC2, PIWIL1, BICDL2, SH3RF1, MT1M, FOXN1, ECM2, POPDC1, CHRNA4, COL23A1, HAND2, ZNF658, RGS3, FIGNL2, FTCDNL1, ABLIM3, CCDC85A, ROR2, MAST1, EPHA3, PTCHD4, CDKN2C, NWD1, ITGB5, BNIPL, SMPDL3B, BEAN1, MAMDC2, SCN3B, CDKL3, GPM6A, MESP2, UNC5B, FERMT1, HPSE2, CYTL1, NEXMIF, TMSB10, GFUS, C1orf87, TGFBR1, MAN1A1, MVP, KCNIP4, BTNL8, CYSRT1, CECR2, LGALS12, RIMKLA, LRRIQ4, UBE2QL1, SYBU, WDR49, MAGEL2, FHOD1, COPZ2, CD109, NMNAT2, S100A9, PI16, CD164L2, HRH1, CFAP96, CFAP299, SLC5A5, SEC14L4, SYNC, COL13A1, S100A10, HK2, PPP1R14B, CDRT4, CLU, EMB, FMO2, HCN4, PLK2, ETNPPL, DDIT4L, RHOV, CLCNKA, SDC3, FUT2, SH2D5, OOEP, COL9A3, ZNF560, CLMN, HLX, DCN, HAS2, CA4, TTYH2, CDH13, SYT8, BMX, MTUS2, FIBCD1, SAMD5, MEGF9, SNORC, NUPR1, DNAH8, SPMIP8, TNC, SULT1C4, GGCT, TSC22D1, SPSB4, DHRS3, ICAM1, SLPI, CCND1, PLEKHN1, SPINK6, GIPR, ST8SIA5, NEURL1B, ANO4, ATP7B, UNC5CL, GTF2H4, RAET1G, TNMD, CPXM2, KDELR3, SRPX, IRS4, GJD4, NAIP, KIAA1755, IER5L, CARNS1, PRSS57, PPP1R3B, NPAS1, ITGB4, PCDHAC2, CRACR2A, ELOVL6, ADAMTS9, UBTD1, CXXC4, NICOL1, GCNA, SELENOP, ADAM21, ATP10B, PRDM1, SEMA3D, NPDC1, PLK3, TMEM92, FOLH1, PSG1, ATP2C2, PLA2G10, ERFE, ZNF536, OR7A5, PDZD2, TCIM, CIMIP2C, SEPTIN3, P2RY4, MST1R, TP63, PID1, CCDC154, KCND2, MEX3A, MYBPH, TRIM50, GDF9, TMEM44, CD58, PRRX1, IRS1, CD55, UNC5A, INHBB, NKX2-3, NAALAD2, TAX1BP3, CNIH3, MYBPHL, PDZRN4, REM2, GADD45G, CCBE1, TIMP4, HUNK, PTGER1, GOLGA8B, ASXL3, HFM1, DIXDC1, LAMB3, FRRS1, C1QL4, DTX4, IFTAP, TMSB4X, DOK5, APOE, NMB, PALM, ENTPD8, AP1S3, PLA2G5, ART5, DCHS2, LPAR5, TFF2, TXNDC16, TRPC6, POMC, CCDC110, OLFM3, HOGA1, IP6K3, FRMD5, AKR1C1, GALE, CNTNAP3C, FHL1, MDFI, OPRK1, SH2D4A, GIPC3, LDLRAD1, PSD3, AIF1L, MRO, SLC39A10, SLC12A5, TULP1, MUC20, PLPP2, PRR7, PAPLN, ROPN1L, IGDCC4, KLHL32, WFS1, ITGA2, JPH2, C16orf96, CD44, BHLHE40, RGS7BP, CST2, MUC1, ARL6IP4, ALDH3B1, GNAO1, CATSPER1, CHI3L2, NUAK2, DPP4, PLEKHG4B, ASPA, MTMR7, SBSPON, EVPL, SLC44A4, BIRC7, FN1, HSD11B2, C10orf95, SYT12, LAMA2, CIMIP6, MTTP, PCDHB9, FAM13C, GPM6B, LDHAL6A, FREM2, RAB27A, PCDHA4, CXCL12, TEAD4, ERO1B, GLRB, MAP2, FHDC1, PRR32, FREM3, PRPH, LAYN, CACNA2D2, AUTS2, ENPP3, SOD3, B4GALNT3, ST3GAL6, TMEM79, NINJ1, ETNK2, NPY5R, ME3, GDF10, NANOS3, AQP5, CELF4, SEMA6D, PCSK2, EFCAB13, MICALL2, RBM20, RASSF6, PAQR3, IL33, PLXNA3, FABP4, WNT11, BHLHE22, ABCC4, MET, FMO1, LEFTY2, GAS2, LAD1, GAS7, RADX, RASGRF1, LY6G6C, RARB, NHSL2, PROS1, SYNDIG1, PRKX, AHR, POU2F3, PRR18, DYSF, DEPTOR, OMD, DUSP1, RGS9BP, LAMP5, RET, TMC5, VLDLR, CDKL1, P3H3, UNC13C, RGS16, ABHD12B, KIAA2013, BCL11B, CAMK2N2, ACTN1, CCDC152, SACK1A, FBXW10, ENTPD2, PNPLA1, KIRREL3, APOC1, LRATD2, C15orf62, NOVA1, SLC34A3, MMP14, CRACR2B, IGSF3, SVEP1, BMP5, EHD2, PPARG, MFAP4, DIO3, MBNL2, GREM1, TACSTD2, ZFYVE19, CYP26B1, EPHX3, CFI, PLCL1, MYO6, RIN1, CBX2, PNMA8B, VWA5B1, TMEM132E, ARHGAP27, RIMBP2, SRARP, INAVA, PLPP4, LSR, FAHD2A, SPATA17, DMD, TOR4A, MAPK13, COL11A1, FBXO17, SH2D6, OSBPL6, PHLPP2, TIAM1, NCMAP, ITGAD, GNA14, MAGI2, TRIM45, ENG, IHO1, CRY1, NLRP12, ABTB3, B3GALT9, EDA2R, HAP1, TSPO2, GPR4, FBXO30, FBXO15, HEPH, FAM131C, MLNR, STX2, G0S2, RGS8, CRLF1, DLL4, MYH6, BCL2L11, CDH24, AOX1, PDLIM3, ADAM33, ATOH7, RFX8, XKRX, LRIG1, ACTBL2, GALNT12, SLC27A2, M1AP, ST18, NOX1, TMEM63B, TNFRSF11B, KLK15, YAF2, TRIM36, CDKN1A, NXNL2, RELN, TGFB1I1, TTC34, PC, FMOD, DNAI2, CST6, SCEL, KLHL3, SDC4, EFEMP1, MPZL2, PCDH12, UCN, KASH5, BEX1, RADIL, TPPP, KRT15, SPTBN2, ABHD17C, CACNA1D, ACTRT3, DAB2IP, CHRM3, TSPAN2, LGR5, SPRN, DPT, SLC22A4, LEMD1, TUSC3, ST6GALNAC6, DYNLRB2, KRT14, KLHDC8A, ACADM, OPCML, LRP4, ADH1C, BMERB1, GABBR2, PCDHGC4, SLC22A31, GOLGA7B, SMIM22, PAPOLB, TCEAL5, SCARA3, MMP11, VSTM2L, GJA3, PGA5, C6, ANKK1, CMYA5, RTL4, CYP2D6, TIMP1, MANEAL, MCTS2, HMCN2, CYP1B1, GFRA1, VIPR2, TESC, GPD1, TMEM220, MYC, PLCB4, ASPHD1, MTARC2, NPW, CA7, ABCC6, GRM4, GRM8, WASF1, SFRP1, RPS6KA5, RAG1, CCDC33, CCDC141, LYPD3, CD276, CTSF, KCNN4, TRAK2, MATN2, UGT8, RASD2, IFT70A, MYO1G, CYS1, DSEL, TMEM132A, HECW1, ANKRD35, GPR137C, IQCH, PRKAA2, DIO1, MXRA5, PDLIM1, NR1D1, ATP8A2, TDRD10, MMP16, MEDAG, FJX1, LRRC75A, HTR3C, AGR2, CDC14B, SFMBT1, CHODL, SV2A, PCDHGA9, TUBA8, PPP1R16B, IDO2, PCNX2, GPRASP1, SELENOV, C1orf115, TIFA, DACT2, NRG4, GOLGA8A, OR4D10, MLXIPL, PCSK5, ANKDD1B, MAMLD1, ECM1, ABCA10, AHNAK2, ZDHHC11B, KRT80, ASTN1, GRHL3, PLCH1, LIFR, TSPAN19, ID4, ACOT11, BPIFB1, C1orf116, IL20RA, RAET1E, NKPD1, GPR83, IGFBP2, CFAP52, DUSP15, KCNJ13, HTR2A, CCDC81, NALF1, ADGRB3, KIF6, ITPR1, MPHOSPH9, COL27A1, ACSM2A, HSPB6, CACNA1H, ZFP36L1, PAX9, TIPARP, LTBP1, GRIA3, SAMD10, TNNI3, SEZ6L2, CSGALNACT1, CLRN3, AQP8, VSTM4, ABTB2, KCNA3, TRIM71, LAMB4, HES4, OGDHL, WSCD2, GRIK3, SIRPA, NETO2, SMIM10L2B, SLC24A3, H2AC25, SPIRE2, IGFBPL1, STK32A, EFR3B, GRIN2C, S100A1, TTLL7, ZCCHC12, SLC5A8, PIP5KL1, ZGLP1, RASL11A, GGTLC3, CAB39L, C1QTNF7, MIOX, MFGE8, PIEZO2, HS3ST1, CMTM3, SHH, MAGEE2, MYOM3, SPDYE18, LPAR1, COLGALT2, RNF24, PRSS12, STARD13, RHOC, SPINT1, STING1, SIGLEC15, SLC35F4, CACNB1, MMEL1, WIPF3, LTK, PKD1L2, DACT1, XPR1, IMPA2, EFNA3, ADAM22, ACOT12, SPMIP6, COLEC10, TMEM98, C6orf52, ECT2L, ANKRD37, CLUL1, GSTM3, FAM20C, SNAI1, IPCEF1, PAPPA2, SLITRK5, C1S, PRR29, DPYSL3, DNAH7, RGS17, ABCA9, NPTX1, ESPN, CYP26C1, TNFRSF10B, TMPRSS3, C8orf48, STYXL2, DNAAF1, VAV3, HMGA2, GABRD, CX3CL1, ALS2CL, MT1F, EPHB3, TNR, ANK2, EYA1, TENT5B, DBNDD1, GPR161, TMEM255A, RPRM, KLK10, BCO1, PRTG, CFAP54, LMTK3, USP44, TTC29, ARHGEF33, GPAT3, KIFC2, PCSK1N, PRRT2, CDADC1, GDF5, CLCNKB, PPP4R4, RASAL2, VWA5B2, CHI3L1, IER5, FANCD2OS, FSTL3, DOK4, FAT2, LRRTM1, TNFSF15, EYA4, GSN, TFF3, LCN2, KIF1A, C12orf56, TMEM71, CDA, LRP2BP, RBM24, LYVE1, ZNF804B, ZFPM2, STAC, PDE4C, SPOCK1, RAPGEF5, RYR2, FAM234B, VIT, ADAMTS18, PRR36, NAV3, TMEM132C, FRAS1, DYNC1I1, SMPD3, GPR61, TNS3, CTXN1, ITGA6, SEMA3F, MLF1, ART4, NT5DC2, PLA2G7, CCL7, RAMP1, KLRG1, MESP1, KCNV1, SNAP91, FNIP2, RIPPLY1, SOX4, NPFFR1, IQGAP2, ARRDC1, KLHL10, MYH10, XPNPEP2, FLRT3, EPPK1, CFAP46, PLAGL1, ACSS1, UTS2R, TMEM232, TENM2, GOLM1, CCL17, OXCT1, LAMA1, FAM167A, TPH1, LRRC52, MT1G, RDH5, OTOS, CBLN2, NPTXR, PXYLP1, AK1, HSPB8, UPP1, PKDCC, SERTM1, SEC14L3, HP, ALDH1B1, SH3BGR, QSOX1, RYR1, FGF1, CKLF, CLIP3, ARHGEF38, PRR9, SCARA5, ACKR3, SLC34A2, CEMP1, DCST2, NOS3, KCNMB2, GPR37L1, MFSD2A, FUT3, GPR132, PCDHB8, SYTL5, CYB5D1, KATNAL2, TMEM229A, RFX2, DCX, SPATA31H1, FAM180A, LEKR1, SAXO3, SRCIN1, AMDHD1, ARHGEF28, PAK3, IFT70B, KCNA1, CRABP2, DHRS2, ISYNA1, FAXDC2, GALNT7, PLCD3, UBE2E2, SMAD9, SEMA5B, PCGF5, MOCOS, GOLGA8Q, MYOT, NSG1, ARX, CLSTN2, LIPC, B4GALNT2, RANBP3L, UPK2, FAXC, UACA, ZCWPW2, SLC16A7, SLC27A6, FAM124A, NFATC1, CSDC2, APLN, TMEM108, SPATA25, DGAT2L6, DRC9, PRIMA1, LONRF3, DPYSL4, FSTL4, SLC6A6, BBOX1, VEPH1, PPP1R42, MDH1B, CDC42EP5, LSAMP, C1QL1, MASP1, CYSLTR2, CACNG4, ARHGAP19, SHISA6, VWA1, ST3GAL5, SEC14L5, CNTNAP2, FOXQ1, ERP27, NCAM1, ARSI, LRP1B, WDR17, REN, PRR19, DDB2, CFAP61, ACMSD, PKNOX1, GLT1D1, PRKCA, PEG3, ADGRE5, STXBP6, TLE1, EPHA2, B3GNT3, DRD4, SYDE2, MAPK4, PAFAH1B3, CHRFAM7A, MRC2, LMO3, GLS2, PCK1, SVOPL, SH3TC2, ELAPOR1, IGFL4, F2R, CXCL14, ENO4, BRINP3, ARAP2, SCML2, E2F1, NTM, TBC1D32, IL1RAP, STX19, HTR1E, NRGN, COL10A1, RXFP1, PHLDA3, SH3GL2, CARTPT, SPAG4, EFHB, GPC3, CFAP276, PERM1, TXNDC5, S100A16, CAMK2N1, ODAM, DMBT1, NELL2, PEX5L, AVPR1A, PLP2, MDK, TMEM174, C17orf107, ADM2, HPGDS, SALL4, CBS, TCEAL7, UNC80, TENM1, CRABP1, LRRC8E, ITPKA, SKOR2, NMU, TRMT9B, FAM216B, CASZ1, ABLIM1, COL6A6, FOXD3, GOLGA8O, ABI3BP, AADAC, GP5, PCDHB2, HBA1, ADM, NLGN1, CDC42BPG, PITPNM2, CDC42EP1, ZNF474, NFE2L3, ZSCAN4, CNTN1, FNDC4, DKK2, ZNF883, FBXO2, CTNND2, WDR38, PCDH8, C14orf180, SLC25A25, PRTN3, TRPM6, ANKRD65, PDE9A, FLRT1, GLDC, MACROD2, REEP2, ASB12, FYN, GGN, NPC2, INSM1, FAM178B, TRIM54, CA11, TGFA, TMEM163, GFAP, CAMK1, VASN, TLE4, SPATA4, LGALS3, AGPAT4, USP43, ACBD7, SFTPB, EMP3, PTMS, AKR7A3, CNTNAP1, ZNF98, TMC7, HHIP, TREH, SFN, GJA5, FGF11, SLC1A1, MAP3K6, KRT85, BAX, MTMR11, BRINP2, KCND3, NPAS3, LIMK1, TMEM100, PGR, LY6E, NGEF, ANKDD1A, NIM1K, ADGRA3, KIT, MINDY1, ALDH1A1, ADGRV1, STXBP5L, ZSWIM5, IRAK2, PLAU, BAIAP3, EML1, TGFBR3L, HES1, LRRIQ3, TOP6BL, PXDC1, GALNT9, CHST2, C13orf46, C8orf88, UNC45B, APOA1, PTPRE, GPRC5B, GOLGA8K, LGI2, RGS11, RSPO4, FXYD6, GRAMD2A, MRPL14, PLPPR3, DNAH6, SDK1, MRAP2, GPR78, GLDN, HSPA12A, LGALS7B, CRTAC1, S100A7, EGF, C19orf33, LOC102724560, SMCO3, TMC6, PXDN, OPHN1, CRIPTO, EDIL3, KCNN2, SSC5D, ID3, VSIG10L, DRICH1, ARHGAP6, NEGR1, MYOC, FAM163A, TOB1, S100A6, PLAUR, DNAAF8, PWWP3B, KCNH8, NOL4, SLC35F2, MAP1LC3C, TBXA2R, BCAR3, DCDC1, CHST7, PLAAT5, TMEM139, EML5, ESRRG, TENM3, LURAP1L, BMP1, CAPN3, GPR162, FRMPD1, ZBTB8B, CDH11, TMC3, CYTH3, LRRC4C, SLC30A3, CRYAB, STPG3, CASKIN1, CLDN1, IGF2BP2, ABCG4, CDH4, CCR3, SLCO4A1, SNX22, LYPD6, CCDC42, PAOX, PRSS3, CLMP, EFHD2, NOS1, DGCR6, RSPH9, MSMP, S100A4, C11orf86, HSD3B7, SFTPA1, PRSS53, GPT, GRIA1, CTSH, PHEX, CCDC188, SLC26A4, NRP2, OGN, TNFRSF19, IGFBP6, C5AR2, SLC4A5, CORO2A, TMEM117, AMIGO2, USP49, AGR3, GATM, GOLGA8R, HPCAL4, TNFRSF10C, AKR1C2, ABCC2, LOXL1, PPFIA2, RNASE10, NXN, WNK4, MYCN, HES2, TNNT3, DLG2, MAPK8IP2, PPARGC1A, GNB4, RAP1GAP, ETHE1, PCDHGB2, CWH43, SLIT1, ETV5, ATP10A, TRIM61, EPS8, KHDRBS2, KRTAP5-10, FBXO27, SOX21, MPZL3, GABRB2, SLC6A16, RAG2, DDX43, AOC1, FXYD5, SLC6A14, SDC1, SLC17A7, CAPNS2, PDZD7, OAZ3, ICAM5, LOC124906010, SLC7A4, SOX11, BBLN, KISS1R, NEBL, FAM181B, CFAP45, EML6, TDRD12, LMOD1, HGD, CTNNA2, PRELID3A, CFAP43, PROK1, RELL1, GPR142, MCMDC2, CLGN, PAIP2B, PLA2G3, MALL, DUSP8, ALDH1A3, PIMREG, PCDHB12, CMA1, RNF157, ST6GALNAC5, ARSL, ABCD2, SRD5A2, GLOD5, PDYN, EPHB1, UTS2B, SH2D4B, SHROOM4, C16orf86, PCDHB7, PDLIM4, CLDN10, CST5, MLLT11, CNTN3, ANKRD30BL, PLA2R1, VSTM1, BCHE, PRKCQ, CCDC146, CACNA1B, ENPP1, SYT1, BCL2L2-PABPN1, SUSD2, ATOH8, CREB5, PCDH11X, ADORA1, BBC3, PLEC, FAM167B, PANK1, PHLDA2, RIMS4, TPO, EGR1, TLCD1, SETBP1, DMBX1, DOK7, SLC4A1, TSPAN18, KRT24, SYNDIG1L, MEI4, RAB6C, NRK, MYEF2, WNT7B, GFPT2, PTPRQ, MARCHF10, COL4A6, TFPI, HEY2, CIMIP5, MICAL2, ADGRA1, PKHD1L1, STK32B, PIWIL2, FAM180B, CYP26A1, EMID1, DUSP6, CATSPER2, TDRD5, SAXO1, FAR2, ZMAT4, JAG2, ABCC12, FGF10, TMEM253, QRFPR, SLC6A1, ZNF750, FRMPD2, OR1L8, MMRN1, KCP, CPXM1, C1QTNF1, PODN, FAM171A2, TFCP2L1, SLC4A4, OCA2, CSF2, ADAM23, PARP4, SHF, DOK6, PROM1, TBC1D4, SGK3, KL, ERICH5, NEK5, PELI2, CHST6, TENT5C, SULT2B1, FGF7, ADRA1B, PALM3, LMX1B, BID, ENTREP2, PFKFB2, TBX5, KLK2, SAMD1, GCKR, PLEKHD1, MCTP2, DENND6A, ANGPTL5, NGFR, PRKCE, UGT2B11, CDC42EP3, CBARP, RGL3, NRCAM, BCL2, STC2, SPATA18, EPHA4, PRRT4, OLAH, ARHGDIG, MYL4, SSBP2, TYRO3, PRR15L, NEB, BANF2, CDH8, RHOU, COL8A1, SLC2A12, ADH1B, NEK10, GPR155, TRIM63, KLRC1, SLC7A6, PDE1C, IL36RN, PPM1L, PTCHD3, TBX22, DYRK3, CHRNA7, SLC26A8, KCNJ3, ACSL6, ELMO1, FMR1NB, GAP43, CCND2, CDH16, GDF15, SPDYA, FAM43A, TRPM3, TMEM184A, ITGA3, SYT9, CDH6, PAPSS2, TRHR, SLC5A2, DMRTB1, PGCKA1, TUB, FAM3D, MYRIP, SASH1, SPRR2D, HOXB6, ELOVL5, SMIM1, BCO2, SH3BGRL3, PYGM, EPHA6, TSPAN5, MCC, PRB3, TAF4B, NOX4, FOXH1, TGM2, HS6ST2, KRTDAP, ARHGAP20, CPEB4, S100B, LRIT3, SOX18, COL25A1, TRAM2, FGF4, NWD2, MAFB, IL1R2, CITED1, TNFSF4, PCYT1B, MROH6, CFAP90, XDH, NRXN1, NT5C1A, CROCC2, RTN4R, DBX2, ETV4, CDKN2B, C20orf204, IGSF9B, WNT9B, MELTF, TEAD2, OTC, DCAF17, SYT2, GRIK1, PLXND1, PSD2, DUSP4, FIBIN, CBY2, ROM1, PLEKHA4, HEY1, SGPP2, KCNJ8, SPON2, DZIP1L, CLDN16, SIPA1L2, FAM110A, HMGCS2, C2CD4A, KCNK5, HIGD1B, TTC9, ACSM1, GJA4, STRA6, XKR5, PPIL6, PLPPR1, SPRY4, L3MBTL4, CADM2, IL24, TRIM9, SHLD2, GOLT1A, PDZK1IP1, SORBS2, GRIN1, STX11, ADAMTSL4, TDRD9, CYP2S1, DLGAP4, PLEKHG1, SLC39A12, PTPRD, B3GNT7, VWA7, SRL, LAMC3, ATP8B2, CA12, MAD2L2, RASL11B, BCL2L1, HRK, P4HA2, RNF150, CDON, IGSF1, KERA, AKAP3, ADAMTS17, LGALS1, ULBP1, FRMPD4, ATP11A, PRSS23, CCNA1, STAB2, RRAGD, GPR37, TMEM59L, ANO5, ABCC3, FHL2, KCTD1, LRG1, FAM20A, BICD1, BMPER, IL17RD, EFHD1, AEN, CCDC9B, SOX5, NEXN, KIF19, SYN1, HMGCLL1, ADGRG3, GLT8D2, PTPRG, PKNOX2, PPY, GRB7, CTSC, LRP8, LPL, RIPOR3, LZTS1, EVA1A, TMPRSS6, ACR, SLC9A5, PBX4, ASPNAT, ARHGEF2, DUSP23, SLITRK4, LRRIQ1, NLGN3, GPX1, B3GAT1, CUX2, OBP2B, USP51, AK5, MYO3B, WNT5B, TAT, KLK13, NKAIN4, ASGR1, RAB29, BLACAT1, SNED1, GHR, LMNTD1, ALOX12B, SCN4B, GRIP1, RRAS, DAW1, FOXP2, ICAM4, MOB3B, TLL1, ABR, RERGL, EMILIN2, SCN3A, SNCG, RNFT2, CPAP, HSD17B14, CD1A, EDARADD, SNX25, DAPL1, TRIM7, DHDH, PFKFB1, MYO16, TCTN2, NTN5, TMPRSS4, SEC14L6, RIMS3, HES6, C9orf152, SLC22A3, MEOX2, SNTA1, CCM2, RPS6KA6, FER1L6, HAPLN1, RUNX2, PPFIA4, ABCC9, KCNQ3, CTTNBP2, ZPBP, NOD1, STEAP2, PDGFRA, METTL24, SHANK2, TNIK, SLC9D1, UPK3A, CHRDL1, PRICKLE1, GLI1, DNAJB5, PTPN20, DOCK9, S100A11, BRSK2, TMEM132D, GAS2L2, ABCC11, IGFBP3, TUBA4A, SH3GL1, AGRN, ENOX1, EFNA4, KCNJ2, CYP2E1, MS4A12, EPM2A, ANGPTL1, TCERG1L, MPPED2, BHLHE41, TMEM170B, PTHLH, PDE11A, TREM1, CAPN12, ENAH, FOS, MN1, CACNB4, C14orf132, CA2, CSMD2, NFASC, SYCE3, ALDH1A2, COL8A2, CYP17A1, FAM81B, KLC3, LCN10, HKDC1, PRR15, PTGFR, KRT19, TMEM47, TAC1, EXOC3L2, DCUN1D3, OLFML1, SMIM10, PEAR1, NPTX2, PAX1, CITED2, FBXW12, SLC7A1, SLC5A7, PDLIM7, KCNA2, ALPL, GREB1, MXRA8, SCN4A, RSPO3
Column: 12943_2022_1665_MOESM2_ESM.xlsx-All-Gene_ID
Caption: mentioned above (Suppl. Fig. 2A). In total we identified the corresponding protein-coding RNAs of **1**  Additional file 2: Suppl. Table 1. List of differentially expressed RNAs identified in the RNAseq analysis of patients #14, #15, #17 and #21. Differentially expression of protein-coding RNAs are highlighted in the second sheet

Paper: PMC9549631 (part 1 of 4)
